Paper: PMC8565112
Gene lists read by software from the paper's tables and supplementary files (Rummagene). Names were converted to human gene symbols, whatever the organism studied; row order is not kept.

Column: JFMPC-10-3257.nxml--Knowledge_Question
Caption: area (8%) and place for the disposal of used mask in the hospital (7%) [**Table 2**]  Comparison of pretest and posttest knowledge of security officers (n=344)K1K2K3K4K5K6K7K8K9K10Total
Genes (7): KRT1 KRT10 KRT3 KRT4 KRT5 KRT7 KRT9
